Gene lists read by software from the paper's tables and supplementary files (Rummagene). Names were converted to human gene symbols, whatever the organism studied; row order is not kept.

Genes (11): RPS13 RPS15 RPS16 RPS17 RPS18 RPS19 RPS20 RPS21 RPS25 RPS26 RPS27
Column: 41467_2025_59841_MOESM1_ESM.pdf-0-References

Paper: PMC12085577
